Source: Rummagene, which extracts columns of genes from supplementary tables. Genes are given as human symbols even where the study used another organism, and not in the table's order.

Genes (14): TLR1 N4BP2L1 SCGB1A1 CHAD VPS37D CASKIN1 FGF13 EGFL6 HS3ST6 SPINK8 SOSTDC1 DACH1 HESX1 CHST9
Column: CAS-112-2173.nxml--Gene_name
Caption: in arecoline‐exposed cells were assessed using RNA‐seq analysis. In total, the microarray chips detected **2**  Top 20 downregulated genes from RNA sequencingDACH1SCGB1A1N4BP2L1AL590434.1CHST9VPS37DSPINK8LGALS8‐AS1SOSTDC1EGFL6TLR1CASKIN1CFL1P1CHADFGF13HESX1ACTG1P1LINC02028AP002992.1HS3ST6

Genes (6): IL6 CCL2 CCL20 GAPDH SAA1 S100A8
Column: CAS-112-2173-s004.docx-0-Gene_Name
Caption: as an internal control. The primers used in this study are listed in Table **S1**  Table S1  Click here for additional data file

Paper: PMC8177782
